Source: Rummagene, which extracts columns of genes from supplementary tables. Genes are given as human symbols even where the study used another organism, and not in the table's order.

Genes (8): C4A, C9, C2, C3, C12orf57, C7, C5, C6
Column: pone.0315321.s002.pdf-4-Unnamed_0

Paper: PMC11630606
